Paper: PMC7325056
Source: Rummagene, which extracts columns of genes from supplementary tables. Genes are given as human symbols even where the study used another organism, and not in the table's order.

Column: 12866_2020_1864_MOESM2_ESM.xlsx-Sheet1-Unnamed_1
Caption: of Folium sennae were retrieved from TCMSP. All compounds were subjected to Active Perl 5.**2**  Additional file 2 Supplementary Table 2. Disease score of diarrhea-related target genes in Folium sennae
Genes (51): ACHE ADH1C ADRA2A ADRB1 AHR AKT1 ALOX5 BAX CASP3 CDK1 CHRM2 CHRM3 CYP1A1 CYP1A2 CYP3A4 DPP4 F7 GSTM2 GSTP1 HMOX1 HTR2A ICAM1 IKBKB JUN MAOA MAOB MAPK8 MMP1 NOS2 NOS3 NR1I2 NR1I3 NR3C2 PIK3CG PLAU PPARG PRSS1 PTGS1 PTGS2 RELA RXRA SCN5A SELE SLC6A2 SLC6A3 SLPI STAT1 TNF TOP2A VCAM1 XDH
